Paper: PMC10623941
Gene lists read by software from the paper's tables and supplementary files (Rummagene). Names were converted to human gene symbols, whatever the organism studied; row order is not kept.

Column: CPR-56-e13480-s001.docx-0-Genes
Caption: control‐gene. Datasets were assessed through delta–delta CT technique, with utilized primers illustrated within Table **S1**  Data S1. Supporting information  Click here for additional data file
Genes (22): CDH1, TBX6, PAX6, DPPA3, VIM, FOXG1, HHEX, FOXA1, MSGN1, PRDM1, SOX17, GAPDH, SNAI1, POU5F1, ZEB1, TFAP2C, CDH2, PRDM14, NANOS3, FOXA2, SOX1, ZIC1
